Gene lists read by software from the paper's tables and supplementary files (Rummagene). Names were converted to human gene symbols, whatever the organism studied; row order is not kept.

Genes (7): BTC EGF HBEGF EPGN AREG EREG TGFA
Column: v1.xml-Table_1-Genesymbol

Paper: PMC5036860
